Source: Rummagene, which extracts columns of genes from supplementary tables. Genes are given as human symbols even where the study used another organism, and not in the table's order.

Genes (16): DPP9 GIPR PCSK1 ANKRD27 GPR75 UBR2 GPR151 KIAA0586 CALCR UHMK1 MC4R PDE3B BLTP1 ANO4 SPARC ROBO1
Column: v1.xml-Table_1-Gene

Paper: PMC10275396
